Paper: PMC7504683
Source: Rummagene, which extracts columns of genes from supplementary tables. Genes are given as human symbols even where the study used another organism, and not in the table's order.

Column: 12920_2020_Article_774.nxml--Gene
Caption: Tables 5 and **6**  Top 25 SNP pairs and their associated risk for the breast cancer datasetPRRC2CLOC102724960CCDC162PTMEM229B,GPHNLRRK1-EPB41L3LOC105376137rs2322095PDZRN4SLC35F4GALNT17NTNG1ZNF66ZNF699
Genes (9): CDK19, GRB10, SCAPER, DOCK2, SLC35F4, CEP350, PRRC2C, ZNF420, SNF8

Column: 12920_2020_Article_774.nxml--Gene_1
Genes (9): EPB41L3, NTNG1, SLC35F4, ZNF66, PDZRN4, GALNT17, PRRC2C, LRRK1, ZNF699
